Paper: PMC8277837 (part 3 of 3)
Gene lists read by software from the paper's tables and supplementary files (Rummagene). Names were converted to human gene symbols, whatever the organism studied; row order is not kept.

Column: 41598_2021_93845_MOESM1_ESM.xlsx-S6-Unnamed_3
Caption: sample. The descriptive statistics and mapping rates per sample are reported in Supplementary Table **S1**  Supplementary Tables
Genes (2314): EIF3F, SFMBT2, BORA, CDAN1, CLSPN, SUMF1, ARMC12, GART, VCL, PNMA8B, CLOCK, HNRNPA2B1, PLSCR4, SRPX, PCDHGA10, HGH1, SGO2, TRAF3, TMEM65, MSRB1, HLA-B, ITCH, PCDHGB5, ORMDL2, CAPN15, DHX37, RASL11A, WDFY4, COQ4, PSMF1, CARHSP1, ZMYND8, NOMO3, NCOA6, LRP12, RNF4, NT5C, DMXL2, FUCA2, CNIH1, KCNK1, TUBA1A, CRIP2, ESS2, SNRPA1, NPIPA1, SC5D, FRZB, SPRYD3, NRIP2, RPL9, SS18L1, MTCH1, MTHFSD, TNS2, PPM1H, GIPR, MT1M, MCTP2, RBBP8, DLD, MT-ND5, MTERF2, UVRAG, ATP10D, C2CD5, DESI1, LSS, RSPH9, ATP10A, EXOC6, RBL1, MT-CYB, BCOR, NAIF1, SOX12, PAQR5, BAIAP2L1, ZNF418, MTMR3, AGPAT3, OSTM1, CASP8, HID1, PFAS, APPL2, WSB1, CDCA2, HPRT1, DBNDD2, PRDX2, CETP, IDH3B, SLCO3A1, ZNF792, ZNF770, SAMD5, MDM2, MLH3, TMEM184C, PLK1, RIPK3, TIMM10B, CCHCR1, TP53I13, UPF1, TBL1X, RASSF2, ADGRF3, UTY, FAM43A, RAB3D, HMG20A, ANXA5, TLR1, RNF167, SYNPO, MKNK2, SLC16A2, RAB30, MPND, FAM110A, SYNRG, ARCN1, FAT3, ATP6V1F, ABLIM3, GTF2H2, TLCD1, MSH5, KDM7A, IRF7, AVEN, ANKRD40, PRR22, CYP11A1, IL17RD, UBFD1, ACSL5, CDK16, SMTN, PSG4, AXIN2, CENPN, NOL7, TSPAN6, MEGF8, ZNF630, TMEM250, HSBP1L1, MRPL58, SLC25A12, PBX2, MAN2B1, ZNF223, ALG9, ATP6V0A2, HEATR3, CAP2, NIPSNAP3A, GSTA4, DNAJC17, HOMEZ, LLGL1, IHO1, SVEP1, OAZ2, IRF9, SAMD14, RAB2A, AP3S2, ZNF576, C19orf53, MAP4K5, NBR1, SCAMP2, ZNF561, IQGAP1, PGM5, CENPB, RGP1, TM6SF1, MTSS1, ANKRD13A, CARD6, LIF, ZNF132, KIAA1671, NDRG3, ZNF12, SALL4, NANP, OSCP1, ANKRD17, FAM89A, TRIM66, SPSB2, EHBP1L1, FSCN1, SMARCB1, SYNGAP1, WIZ, SPCS3, ZNF343, ZNF560, MAP1LC3C, RIC1, ACSS2, CD27, RELN, MICU1, THSD1, ZNF257, MRPL52, RTL10, LRRC46, LRR1, NETO2, KCNS1, ZNF570, LMTK2, FLI1, ADPGK, TLE2, ZCCHC3, STAT5B, RNF125, UBL7, SPATA2L, ZNF319, ING1, ARF6, DMTN, CLPP, DHRS13, TFAP4, LRRC34, HMBS, EIF4ENIF1, DYRK1B, KRI1, FZD5, TDO2, MT-CO3, HMGXB4, OTUB1, ATRN, JPH2, AFAP1L2, EMP1, SBF2, ZSCAN2, TMEM132A, GLT8D2, AASS, PALLD, TMEM208, ZNF793, ZNF284, AKAP1, IFT27, CAMKK2, TANGO2, AKAP11, MYO5A, STAT5A, LIPE, POR, DGKE, ZFP64, HOXA2, TUBD1, TRIM32, KCNMA1, FAF2, CARM1, CDC42EP5, TMX4, MED29, LRRC37B, FUT8, SNX15, FUS, CHPF2, CCL11, NOP9, DDX51, DBNDD1, ABHD13, TNIP1, ELOVL5, NLGN4Y, PHKB, REEP3, RAB27A, BRAF, PIGO, EPHX2, UBP1, RASIP1, RMDN3, EMD, FCGBP, ZNF587, RPS21, FRRS1L, LPAR6, MAP2K7, MAPKAPK5, ZNF607, ERCC6, GBGT1, RHBDL3, TEAD2, ACACA, RWDD2A, KNTC1, IFT140, SLPI, CYP24A1, PRR11, TMEM39A, CDC6, KIAA0513, AMFR, UBE3A, SMU1, TRIM13, FLNA, DEK, HFE, GOLGB1, USP42, C17orf67, TSLP, OCRL, DCUN1D3, ZCCHC18, NOP53, PCCA, UBXN1, WBP1L, PIEZO1, CYB5D2, JUND, NUP160, ZNF347, SEC14L5, ITGB3, LRP3, CIZ1, ITPKA, CWC25, FKBP14, NDRG4, BZW2, DCPH1, TMEM216, CCDC92, RCN3, GGT5, DIAPH1, AACS, TMEM135, DNAJA3, ACO2, RGMB, MLLT10, GAPDH, SLC25A17, SLC16A7, CHDH, ATAT1, PARP11, LIN7A, NFATC4, TCFL5, PODN, ZFY, VMA21, ZNF234, ARMC8, NACC1, CEP250, CEMIP2, TSSK6, SOCS4, MYO15A, AP3B2, SNRPD3, SLC19A1, YLPM1, RAD23B, ZBTB10, DPYD, FAM149B1, CAMSAP1, CAPZA2, FKRP, KPNA3, ATP9B, ADH1B, UQCRC2, GLUL, DONSON, ZBTB42, GRIA1, C11orf24, RNF150, ORAI2, TLR6, PURA, CYB561, TMEM266, RXRA, C20orf144, BCL2L2-PABPN1, BST1, ZCCHC2, NF2, ATOH8, NT5DC3, MRI1, MYADM, ABTB1, GHITM, SAMHD1, BAHCC1, MAP6, IFI16, EFCAB5, SPATA33, CCNDBP1, RBMX2, NCS1, RIOX1, ZNF440, RASSF8, DDX5, ZHX1, MARS1, MRPS7, ZNF276, TMEM92, MIMS2, BMP1, MORN4, FASTKD5, RNH1, VHL, NDUFB8, RPL18, KDM5A, GPATCH1, SLC25A6, IRS2, MALT1, TMED10, DHPS, HPS3, CHP1, PDZD2, INTS13, CHERP, CSTA, CIAO2A, PTP4A3, DDB1, HPX, COLGALT1, CCDC77, KLRD1, SEMA3D, DDHD1, RMDN1, CARMIL2, NDFIP2, GINS2, SYCE1L, KDELR1, OAZ1, RBM12, PLXNB3, SCARB1, MOAP1, TOMM34, WRAP53, MIF4GD, DSN1, MSRB3, ZNF236, DXO, ADSL, BPNT2, SHPK, KLHL5, FBXW9, TPP1, SAMD4A, ANKRD29, WDR74, RPUSD2, KIF27, SHMT1, AFF1, KCTD14, SEMA4D, GOLGA8N, MKRN1, GTF3C4, GABBR1, SEC24C, TEAD1, SMIM13, INVS, SLC35E4, FRMD8, DAB2, ZNF521, TAF5L, PDLIM5, ZNF774, PDPK1, EIF3A, COX6A1, BLVRB, HDIP1, PATL1, CCDC180, RIGI, PCSK2, TSC1, BTG3, SMIM41, OSBP, ZNF433, C1QTNF3, CASKIN2, MRPL28, APLP1, PGR, CYBA, CLIP1, CLIC3, TSEN34, POLR2I, CCR7, PTPN2, KLLN, PSMB6, HGSNAT, PPARA, HAUS2, ANKRD10, ARIH1, TNFRSF10D, DIO2, TCOF1, SACK1G, TP53I11, CNNM4, HOXA1, SMS, LRCH1, AFMID, MAGI3, XYLB, NEDD4L, CA11, CAPN5, FERMT3, BANF1, ZSCAN30, TRIAP1, BAHD1, SLC43A3, B4GAT1, NONO, SP4, XPNPEP1, TAF1D, SMARCA4, SNAP29, VPS36, STX4, PDCD11, ARPIN, DECR1, TPGS2, VPS52, PKIG, OCIAD1, TEX29, CCNE1, VPS37D, ZNF512B, C17orf100, NT5C2, ZNF528, ARL4A, NFATC1, PLD6, CYB5R5, SLC35D4, PPIB, MSS51, FAM8A1, GSPT1, PPCDC, HUNK, PHETA2, IGF1R, MBTD1, OLFM1, MCAM, PLN, SYN2, SERPINE1, SIL1, MATN2, TMEM101, STK10, CCAR2, KREMEN1, PPFIA1, RAI1, TXNDC15, PPHLN1, ZNF524, CTIF, NBDY, RDH5, CCDC117, RNASEH2C, CKB, SMCO4, BCL2, ZNF526, STXBP6, ALG13, PLPP7, SREBF2, BCL2L1, FBXL15, PIANP, ZMYND15, SCART1, EML2, NAT1, C14orf132, DOCK1, TTLL12, KIFBP, TAOK2, L3HYPDH, OAF, LRFN4, PUS1, PAK1, GCLC, NARS2, FOS, DEPTOR, CHMP4B, AUTS2, BMPR1A, ARL6IP5, CDPF1, SENP5, CACUL1, RNF24, VTN, DDIT3, DPP7, MINDY3, ERP29, FBXL20, CMC2, ATP8B1, EDRF1, ZFAND6, PARP12, TRIR, ASTN2, PPP1R3D, CEP20, SNRNP35, SEC23B, ENGASE, FDXACB1, ACTR8, ODR4, CLMP, DCTN5, CCDC170, RHPN1, RALGAPA1, DDRGK1, ADAM21, LYPD5, ZNF653, PTGES, TXN, TP53INP2, PRKCE, WIPF2, ARHGAP17, SLC25A1, ACTA2, CCDC88B, ETFBKMT, QSOX1, KLF8, ANXA7, FASN, NDEL1, CDIPT, ALKBH3, MRPS24, FIBCD1, THBD, PIH1D1, TMBIM6, ANO8, EIF3J, ZNRF1, RAB8A, DCLK2, PTPRG, FAM180A, TECTA, MYH9, SYT16, ADGRA2, SLC36A4, NTAN1, TMED4, ZNF649, ZBTB4, CFL2, RAB12, ZNF8, DYNLL1, MAK16, PGF, ACVRL1, FGF14, BPHL, TRIB1, ASB8, GPN3, PIK3C2A, ZNF609, ABCD4, MEST, CCDC188, BLTP1, NSMF, RPS6KB1, SRGN, ATP2A1, CISD3, MCTS1, C11orf68, SIRT2, FTSJ1, TRIM39, MAVS, APTX, CCDC200, RFLNB, ZC3HAV1L, AKAP9, TANGO6, NDUFS7, EIF4B, OST4, STUB1, TNXB, PLCB4, FASTKD4, ANAPC4, IGF2BP2, TEK, TC2N, LRP4, ZNF491, ATP5MC1, CABYR, CPSF2, LYSET, EDEM2, WNT11, INAFM1, INCA1, KMT2A, TXN2, DDX42, EIF5, NTM, SNAI1, STAC3, RAB36, NAT9, FGF5, UBR7, PIKFYVE, S1PR3, ALYREF, CAPNS1, SMARCA5, PKNOX1, SETBP1, CPAP, PIGB, NFIL3, DMWD, NOLC1, TRA2A, RGS3, ADGRG1, TTI2, FAM3A, CHPF, FBXO48, CCDC146, NEU1, CALCOCO2, RPS11, NUBP2, PEBP1, FAM53B, CPPED1, SEPTIN8, GPR78, SSBP4, MIMS1, CDS2, POMZP3, ANP32A, PLPPR2, NPAS1, VWA8, BEGAIN, ASB1, HOXC8, DGCR8, ORC4, ADCY5, TMEM119, PIAS2, ZNF136, SLC67A1, PDE4C, C22orf39, MCCC2, MICAL2, HSPA12A, NHERF2, GLRX5, PPP1R3E, DSP, CFB, ZNF507, BUD13, ATP6V0A1, RAP2A, LNX2, PSKH1, SPATS2, LSM14B, CRTC3, CCL2, CSK, NPIPB11, ZNF253, VSIR, SUGP1, CDC42BPG, GDF15, KIF4A, FLT3LG, ANKS6, VPS29, PRMT2IP, SLC38A12, SNCAIP, HOXB6, TLE5, TOP3A, ERCC4, PDRG1, FTL, ZNF77, TANC2, ANO2, LRBA, NTRK2, RTN1, EPDR1, DDX17, SUPT3H, APOL4, CEP295, SPMIP4, PPDPF, ZIK1, LAMP1, METTL9, ISM1, FCSK, ZNF688, TRIM16, BORCS7, MRC2, CREBL2, EPS8L1, EIF3B, ZNF771, EPOP, B4GALNT1, TNFRSF10A, TPM1, EFR3B, MED30, TMEM86B, SNRPB2, RPRD1B, ZBTB20, SAP30, AFAP1, SUSD5, LMNB2, RUBCNL, PPP2R5E, PITPNC1, ZFP1, CAMK2G, RARG, FIZ1, ZFP3, MPP3, LONP2, ITPRIPL2, FGFR4, CRISPLD2, PDSS2, LRFN1, ZNF396, SLC25A10, RPIA, CYB5B, GPR173, CAND1, CENPT, ARSL, ARFRP1, HAGH, GPR107, GPAM, SDR39U1, ALDH9A1, KLC4, VIPAS39, ANKRD27, WASF2, DENND10, ECD, ZC3H7B, APOL2, PNRC1, ADGRD1, TCEAL3, TRIP10, ARK2N, PSMD7, CFAP251, TRIOBP, TAMALIN, TRABD2A, CORIN, MAFK, NAALADL2, PMM2, ZNF184, KHDRBS3, SPTSSA, ZNF333, DSE, CD9, LUC7L3, TSFM, C6orf47, MPHOSPH9, CMPK1, SLC44A2, SMC1A, COPZ2, EVA1C, TMEM62, DPF2, CDO1, HIF1AN, ALG2, PAXBP1, ZNF577, BCAS4, GSAP, XRCC6, TEAD4, ROMO1, KCTD9, DMTF1, ARMH3, MMP24, ANKRD9, HSD17B14, VPS37A, USP22, PAWR, CHAF1A, FAIM2, MAP1A, CYFIP1, NTN1, ATP5MK, HLCS, TMEM203, SMIM12, ATG13, TRIQK, PBDC1, FGF11, TGM1, ARHGDIB, SDF2L1, SLC2A11, ZNF778, CDH2, MYL12A, MEF2A, MRPS26, COL18A1, CCND1, SELPLG, DACT1, RBM23, PIP5KL1, TUG1, ZNF226, ZNF423, DNAL4, VTI1A, MRPL41, IVD, DCTN4, ECI1, IFRD1, CBLN3, PMP22, CFAP97, MAPKAP1, RNFT1, PPP1R14A, P2RY11, HNRNPA0, CDC23, TEX2, DGKI, AXIN1, HDAC1, ACTN1, NPAS2, BMAL1, UBE2M, MORC3, XYLT1, TOMM70, RPL27, AOC3, BICRA, XG, SRA1, NT5C3A, IL4R, EPHB1, IFT46, PDGFD, IGFBP6, CCND3, TRAPPC5, DGKD, SLC15A4, EMC3, CHUK, KRT19, CSTF2, NECTIN2, KIF21A, PRKCA, RGS19, ZBTB34, RBFA, TMEM9B, DNAJC5, IFI27L2, CCDC28A, KAT2A, VAMP7, RHOJ, SYNGR1, ZC2HC1C, SLC25A45, PPP1R35, CNN2, SDC1, BOP1, PIWIL4, CUL1, EBAG9, VCP, C3orf52, KIF5B, PTPN11, MRPL4, PCBP2, INTS14, ZC4H2, ITSN1, SLC43A1, SLC35B3, CHD8, CYP2E1, NUBPL, SETD4, FSD1, JAK3, ARPP19, ZNF213, EMILIN2, EFS, TRIP4, FKBP4, CDK5RAP3, NT5DC1, PAM16, KHSRP, GUF1, TLNRD1, MYO1E, SLC16A13, CFD, MYL9, EXD3, MMP24OS, COPB1, POLR1D, RPS12, PLAGL2, MICALL1, CDT1, NOP16, RTEL1, UNC119B, RELA, DOCK5, SPRING1, SWAP70, VPS4B, LRIG3, CTSH, MFF, FAM234B, ETFA, FGFR2, SUMF2, RNF6, NEDD8, TMCO6, TEF, ZNF525, TSPAN10, ACP5, ALG5, RTN4RL2, PSMB5, ZFHX2, SNX21, TADA2A, PTPN1, PHF2, PDK4, VWA2, ZNFX1, AK6, PKDCC, AKAP19, TAS2R14, TBC1D17, NDUFV3, AGAP1, CLNS1A, PRPF40B, C11orf87, HECTD4, RNF19A, KLHDC3, GRAMD1B, FBXL8, KPTN, DLST, MED7, IFI27, NR1D1, BBS4, STMN3, FRY, BPGM, CENPV, MED27, LASP1NB, SLC41A2, DRC12, RAPGEFL1, TRAPPC1, ZNF235, KCNB1, UBALD1, SYCP3, POLD2, RANGAP1, LARP1B, BRD7, DNAAF9, CPLANE1, RFK, RNF227, ANGPTL2, MALSU1, UGGT2, FAM13B, NALCN, LGALS9, FARSB, NEK8, PLAU, AIMP1, UBE2Q2, SMIM17, EPG5, CSGALNACT2, MIER2, TSLIG3C, SGTA, YPEL3, MBIP, SF3B2, WASHC2C, LEPROTL1, JMY, PSMB3, SMIM30, CCDC120, DKK2, QTGAL, HOMER2, MRPL27, GRIN3B, MADD, BAIAP2, FOXRED2, EDA2R, ENPP5, IRF2BPL, SNCG, AFG2B, ZNF574, ADGRE5, MTCH2, KCNJ12, SOX9, ARSB, TMEM181, MYO10, VASN, CDK9, RPS9, ASB6, SRSF2, SERTAD1, REEP6, ADAMTS4, RASSF4, RELL2, SYN3, ABCA1, MILR1, LSM7, SOX4, PSMC5, PPP2CB, PHF20, ZNF350, TNPO1, ADCY6, SH3BP1, SYTL2, TTC28, ENTPD7, NT5M, AP5S1, S1PR2, TMEM47, EHD2, MECOM, CDH4, SRF, NCAPH2, ASAH2B, ZFP36L1, POLR3H, CCN2, PITPNB, OSBPL5, DENND5B, RSPRY1, NMT1, SRPK1, PQBP1, ANAPC15, AMIGO1, NNAT, KBTBD6, L3MBTL1, BATF2, DIPK1B, PM20D2, RPS3, IKZF4, VTI1B, BRWD3, SIAE, SLC37A2, EIF3C, CDC25A, ZNF337, ARFIP2, SDAD1, RTTN, RRP1, KIF13B, UBE2B, WDR7, AAGAB, FKBP3, NR4A3, UBE2K, ABHD12, LCMT2, PPP1R13L, GNAI2, ZNF613, PMEL, C19orf44, MMP25, NFATC2, MT-CO2, AMZ2, GALNS, ELP3, KIAA1328, TTPAL, WNK4, PRDM1, CCL7, APLP2, TAF1C, DHODH, NDUFB10, ZC3H4, SCML1, CRADD, GLIS2, TMED6, HSP90AB1, ABCA9, PBRM1, THRB, AP1S3, VPS53, ZNF671, COX7A1, XYLT2, AP3B1, ZNF407, HSPA8, AKAP6, GAS2L1, POMT1, EFCAB11, TBP, KNOP1, UPF2, DPY19L2, WDR81, CTCF, VMP1, UBE2N, PIP4K2C, HELZ2, ITGB8, COPS3, DUS1L, METRN, ARHGAP24, MAPRE1, MTMR1, CCDC61, ACOT8, VCPKMT, USP36, TMEM205, FGF9, CHD9, PGK1, NUFIP2, MPP7, ZC3H18, TMEM255B, SLC33A2, GORASP2, IST1, FAM199X, TBC1D22A, RTL1, PDE9A, YJU2, JUN, EXOC3L4, SDC4, OLR1, TUBG2, TUBE1, ERMARD, PLIN4, ZNF821, RAN, BCL9L, NAP1L3, MDGA1, TSPAN14, GALNT12, INO80, MOB3A, THAP4, MCU, TYSND1, PARN, SPACA9, MORN2, ARHGDIA, UBE2D2, TMEM8B, DNAJB1, SEMA4B, ZNF66, CSTF2T, TMEM18, PLBD1, DNAJC25, TSG101, VEGFB, NPHP3, CTDSP2, CDC42BPB, EPB41L3, SLC11A2, RABL6, FBLN1, PER1, RAD1, INPP1, ARHGAP5, HAUS4, KCNG1, BRD9, C8orf34, EXOC3L1, LIPA, WBP2, TASP1, GSDME, RCBTB2, UQCRQ, DHRS11, SLC30A4, TSPAN31, CLP1, VDR, FAM53C, AGAP9, COL9A3, ABCG2, ENTPD4, CSTF1, TEX9, NSF, ZNF470, AP2B1, RPGR, CSRP2, SLIT3, MYG1, RNF214, TMPRSS9, PRX, MIER3, CDC42EP3, FGFRL1, GAPVD1, CD109, TMEM87A, NDNF, MAP1LC3B2, TMEM160, EFCAB6, MPV17, TWSG1, CXXC1, LIMA1, EIF5A, TMEM109, PPP1R12A, USP9Y, TREX2, RPL6, VAPB, YIPF3, PSMD10, CEP128, TRMT5, AR, CSRNP2, CIB2, USP3, NARF, DCAF12, DZIP1, RBPMS2, ATAD2, PEX12, FNDC3B, ETV4, TIMM29, KLHL36, AKAP5, IQCH, SIX5, PCMTD2, ACP2, CXCL1, RESF1, DORIP1, KAT8, GPT2, C8orf88, UBE2H, ZNF549, KATNAL1, MIDEAS, CYBC1, GTF2A2, TPST2, ATP5PF, ZNF45, ZNF503, KDM4C, TGM2, WDR76, ARVCF, LMBR1, CATSPERE, BRD4, ZNF540, PSAT1, MYH10, EIF3G, MCM3AP, C12orf60, LYPD3, PCDHGB4, L2HGDH, NTHL1, BCR, SNPH, TCTN1, CIBAR1, APOLD1, DUSP6, CD2BP2, ADHFE1, PIN1, EXTL3, OAS2, PDCD2L, CFAP20, TMEM98, CORO1A, STAT6, HEATR1, TEX22, APOL1, EIF3K, TRABD, ADCK5, PLEKHJ1, TXNDC16, TMEM50B, SIPA1L3, IRAK4, PDK2, ODAD4, CLIC6, PELI2, UBB, CIAPIN1, SLC9D1, WDCP, SNRK, ERN1, PTPRM, FLNB, ZNF675, COIL, ASAP1, IRS1, AGBL2, CDC42EP1, RPS27L, DDX56, ME3, CD74, MGLL, CCDC9, OMG, SMAD7, APAF1, SMIM8, E2F4, SEPTIN3, CEP152, PGBD4, APP, RIN2, SH2B1, STAT3, RALGAPB, CDK6, GRB2, SH3D19, RAC2, PPP4R3A, ESYT2, DYNC1H1, C16orf86, NID1, NUPR1, LIMCH1, ZNF426, EIF4A2, TOB2, NUP98, CTNNAL1, ZNF79, GNAS, ANTKMT, CACNA1H, ZNF587B, TIMM17A, PRMT2, ROCK1, EFNB1, CASK, FNIP1, GSTZ1, BLOC1S2, PFKFB4, USP14, SDCBP2, NFKB2, EMC9, PDGFC, C3, ZNF730, DRAM1, TGIF1, FBXL13, SNTA1, CDK1, LRRK1, TGS1, USP53, ARRDC4, KBTBD4, DEAF1, SNRNP48, CYGB, CCT8, IGFBP4, CYP2B6, FBXO21, APOL3, MAMLD1, ATXN7L3B, TTLL1, CLDN4, LRP2BP, FBXW5, PPP1R9B, TMEM130, CCDC157, NECTIN1, INMT, FAM217B, THRA, RECQL5, PIGW, NUP107, SDCBP, CPEB4, SH3BGRL, TMEM97, NDUFAB1, CBX5, HDAC2, RAMAC, VPS50, YWHAE, SPART, PGPEP1, SLX9, MED22, SLC15A3, NUTM2D, USP10, POFUT2, HOXB2, PIGL, DNTTIP2, UBE3B, LRRC4B, EID2, ARRB2, MED13, CLUH, APOE, RFX7, ATXN7L3, TGFBR1, CUL4A, ZNF431, TTLL5, CXCL12, ARHGEF40, OSBP2, DDX27, MRPL50, BLTP3A, PDCD7, TTC12, RPL26L1, RPS6KA6, SPOCK1, PLP2, ZNF543, TAGLN, INSR, CNEP1R1, COPS7B, TERF1, CMTM3, PGGHG, MYL12B, RASA1, ESYT1, RTN2, ZNF843, ZNF41, ZNF165, CREB3L2, NEK9, PLEKHM3, SLC25A14, SF1, POLA1, ARRDC2, LMO7, ST6GALNAC4, DEDD2, PHLDB2, GLDN, MTMR7, DTWD1, FAS, DNPEP, TRAM1, NDUFB1, ULBP3, SMAD6, AARSD1, TRPS1, TPD52L2, AAR2, ACTR10, APH1B, KIF2A, CCDC102A, DRAP1, SPIRE2, MTG1, MYO1C, CSDC2, GPHN, SLC23A2, FAM149A, PPP2R3C, HERC1, ZFP37, ZNF248, TVP23C, ETV1, TK1, SLC35H1, ALX4, GRIK5, POLR3K, PLIN2, CCN5, XRCC1, BCL2L13, CMTM4, POLRMT, HINT3, DYNC2I1, EIF3D, SDC2, SUPT16H, SDK1, KRABD4, MRPL49, ZNF699, LENG9, PPP1R1B, NUDCD3, SFRP4, ZNF599, LSM14A, FOSL1, ZNF569, H2BC12, ARFGAP3, ATP6V1D, AKT2, THAP12, OXTR, RAC1, KCTD17, EZH1, B3GLCT, TRPM7, IL11, DDTL, SHROOM2, CH25H, SERTAD2, PID1, PACS1, FERMT2, SPAG7, NUF2, SETX, URGCP, HAUS7, MCPH1, TSR1, ZNF33A, SYT15, QSOX2, PANK2, EEF2KMT, POLR3E, POP1, ALDH3A1, ACYP1, TJAP1, LETMD1, DCPS, BRME1, SERPINF1, SCYL1, IFITM2, ADM2, COPS8, COPS9, TPST1, EPB41L2, EAPP, CNOT3, ZDHHC16, FBF1, ADRM1, HSPH1, VPS26C, HRCT1, CEMIP, RWDD1, RPS6KB2, ABLIM1, JADE2, COL14A1, PCSK5, BOC, BACC1, ATG14, YPEL4, AIMP2, SEH1L, RINL, ANAPC11, WWC3, GASK1A, SPHK1, EPB41L4B, NCOR2, DPP9, HEXA, EBF1, MSI2, POLI, JRK, NOMO1, MYOC, EIF2B1, E2F1, RSU1, FAAP100, ZNF554, GAMT, BLTP2, XPR1, C4orf46, C4orf36, CCNL1, LDLR, DOK4, AGTPBP1, USP44, SRRM3, MIEF1, VPS8, COG5, PRPS1, ZNF358, PALM, TSKU, PSMD11, TXNDC11, SNX5, DDX43, UBE2O, DCAF7, TMEM138, UQCR11, ITGB1, ARMCX5, SMAD1, NLRX1, CASC3, PDZD11, GIPC3, DIO3, OPA3, SEC61B, ELAVL1, COX5A, FOXF1, NOMO2, ZNF26, YEATS4, FCF1, POFUT3, TMA16, CFAP68, CAMTA2, NRSN2, REX1BD, CSTB, ETFB, SMTNL2, EDEM1, CYRIB, MRPS6, ORAI3, CYLD, TOX4, ZNF189, GTF2IRD2B, RHOT2, SUDS3, SHKBP1, UBAP2, APBB3, CCBE1, BCL2L12, COMP, CCNB2, DNTTIP1, LIPC, TLR4, GFM2, MBD4, U2AF2, HACD2, TNKS2, NOXRED1, TUBGCP3, OLFML1, NR2F2, ZNF485, TBC1D10C, SLC26A6, BOD1, CORO1C, BFAR, RPS6KA5, NOC3L, ACSF2, ARHGEF5, TCF7L1, LRATD1, TPCN1, BACH2, DVL2, CRTC1, TUBB, H2AC11, KITLG, CARNS1, NBEAL1, SIRT6, KICS2, ZNF471, ADH5, RHOD, TMUB2, ZNF121, CCDC6, FRAT2, NAPB, PSG9, TMEM14A, ABHD8, DDX39A, MED4, PPL, EIF6, CES2, AK8, ARHGAP23, MED6, CHEK1, ZBED8, MRPL15, SH2D3A, ESPL1, SMARCA2, IFI27L1, APOBEC3G, TNFAIP1, CDC42SE2, H2AC6, SSC4D, JKAMP, MTHFD1L, PSG1, ABAT, SUSD2, ISOC2, SPRY2, SULT1A1, DCAF11, PPP1R12C, F10, NCR3LG1, TNFRSF10B, METTL22, MYLIP, BRF1, SKP2, PDE3B, CLINT1, FIGNL2, ACLY, BDKRB1, ADK, PPIA, NUDT21, ZNF830, SPAG5, C20orf96, GCNT2, ZNF227, PPP1R3C, CHFR, CALCOCO1, CKAP2, TRIM8, TRAF2, PLEKHA2, MTIF3, ZNF544, CHAMP1, DDX3Y, RFNG, AHSA1, RBM38, ATP6V1H, VPS35L, PIBF1, TSHZ3, SEC22C, SHANK3, TJP1, ASCC3, BDP1, RNF112, GALNT1, TENT4A, SRRM2, ZGPAT, WHRN, PNKD, PRKAG1, MAP3K2, HM13, LRRC59, JUNB, PEX19, ZNF776, TSC2, LNPEP, MFAP4, SLC43A2, MYCBP2, AIFM3, PYCR3, DCAF1, SETD6, HES2, CDC5L, METTL25, ABCC3, CMAS, ZXDB, BBS2, TMEM260, IMPA1, CYP19A1, OGFOD3, SCAF4, NF1, ACAD10, POLD4, PRRG3, CADPS2, CLTCL1, SPECC1, CIAO1, PHLPP2, ANAPC1, KDM6B, ETFDH, PYGB, METTL27, G6PD, THOC6, STX17, GID4, ANAPC13, SCAMP5, DBP, ZNF532, MOSMO, EIF1AY, NKIRAS2, METTL16, PSME3, NOTCH1, GZF1, TUBB3, KCNMB3, ABCA5, THOP1, VMA12, RFX2, SPON1, SELENOI, MAPK7, RAVER1, HSF1, ACTR5, CXCL6, PATZ1, DUS3L, ARHGAP22, CES3, SCAPER, QPRT, ZNF408, GXYLT2, FNBP4, RFX1, TXNL4B, IFT80, CBX1, PGA5, HOMER3, ACP6, RAB5B, PTTG1IP, MET, HNRNPUL2, SOCS6, SLC39A6, INKA1, EFL1, PIGN, ZNF565, TMPPE, ZZEF1, CDC16, SERPING1, MBTPS2, SLC2A13, NR4A1, CBX6, FIS1, WDR45B, ATP2A2, DRG1, TRMT61A, RFXANK, NDUFAF5, ZNF468, ITFG1, GCN1, GET1, SPC24, FIBIN, ILF3, PSMD2, RAMP2, MED24, AP4M1, FADS1, MORF4L1, EDIL3, ADAMTS1, THAP10, DDIAS, SOCS2, TOMM22, ZNF875, HAGHL, STC2, ZNF286A, NFRKB, SHANK1, IQCE, MACROD2, GLYR1, ARL15, DMAC2, HNRNPK, ANAPC16, IDS, TCP11L1, PLCG2, PTPN3, GLIPR1L2, KLC1, DPF1, SNRPA, YIPF6, LAMA5, BACH1, ING3, ICE2, FSCN2, BTRC, TTYH2, SSBP3, ANXA1, OSBPL1A, ANKRD52, SNX2, NCK1, PIK3AP1, TYW1, WNT5B, SPATA13, MAPK12, RANBP9, NPIPB4

Column: 41598_2021_93845_MOESM1_ESM.xlsx-S8-Unnamed_1
Caption: sample. The descriptive statistics and mapping rates per sample are reported in Supplementary Table **S1**  Supplementary Tables
Genes (18): EP300, LRRC17, CNN1, SLC7A11, CALD1, ACTG1, ACTA2, PCDH19, SMTN, TUBA1B, MYH2, TPM1, TUBA1A, TUBB6, TUBA1C, GABPB1, SLC39A14, BCHE

Column: 41598_2021_Article_93845.nxml--Ensembl_ID; 41598_2021_Article_93845.nxml--Gene_name
Caption: The human ASM data from NCBI GEO GSE**1**  Differentially expressed genes identified (top 10) (upregulated/downregulated in asthmatics) from human airway smooth muscle cellsBCHEKCNQ1OT1EYA1ANGPTL4PCDH9KIAA1671PAG1PCDH19PSD3CLSTN2TUBA1BLRRC17IP6K3KLF6ID1KLF4SMTNTUBB6ACANCRABP2
Genes (19): ACAN, ID1, LRRC17, PSD3, IP6K3, SMTN, KLF6, PAG1, KLF4, TUBA1B, CRABP2, CLSTN2, BCHE, KIAA1671, PCDH9, TUBB6, ANGPTL4, PCDH19, EYA1
